Paper: PMC12770019
Source: Rummagene, which extracts columns of genes from supplementary tables. Genes are given as human symbols even where the study used another organism, and not in the table's order.

Column: 10238_2025_1994_MOESM1_ESM.docx-0-gene
Genes (29): ACAP1, AGPAT2, BOD1L1, CBLB, CERT1, COX6A1, COX8A, CST3, CTSC, CYBA, FOXP1, FUBP1, FXR1, GLUL, GOLGB1, GPBP1, GPRIN3, PEPD, RFC1, SLC25A3, SLTM, SMARCA2, SOCS1, SURF4, TOP2B, TUBA1C, UBE2N, YTHDC1, ZMAT2

Column: 10238_2025_1994_MOESM1_ESM.docx-1-Gene
Genes (12): AGPAT2, BOD1L1, CBLB, FUBP1, FXR1, GPRIN3, RFC1, SMARCA2, TUBA1C, UBE2N, YTHDC1, ZMAT2

Column: 10238_2025_1994_MOESM1_ESM.docx-2-gene
Genes (7): AGPAT2, CBLB, FXR1, GPRIN3, TUBA1C, UBE2N, YTHDC1
